Paper: PMC11487165
Source: Rummagene, which extracts columns of genes from supplementary tables. Genes are given as human symbols even where the study used another organism, and not in the table's order.

Column: 41467_2024_53164_MOESM5_ESM.xlsx-Sheet1-Top_expressed_genes_in_cluster_1_Differentiated_log2_fold_change_of_Differentiated_vs_others_1_and_adjusted_p_0_05
Genes (391): A2ML1, AADAC, ABCA12, ABCA13, ACKR1, ADAM23, ADAMTS15, ADARB2, ADH1C, ADH7, AIM2, AKR1B10, AKR1C1, AKR1C2, AKR1C3, ALDH1A1, ALDH3A1, ALOX12B, ALOX15, ALOXE3, AMTN, ANKRD35, ANXA1, APOC1, AQP5, AREG, ARSI, ASB5, ATP12A, ATP13A4, AZGP1, B4GALNT3, BMP7, C1orf226, C4A, C4B, C7, CA2, CA9, CACNA1B, CACNA2D3, CALB2, CALML3, CAPN13, CAPN14, CCDC190, CCL19, CD79A, CD8B, CDA, CDH13, CDHR1, CDSN, CEACAM5, CEACAM6, CEACAM7, CEL, CES1, CHRM2, CHST9, CIDEA, CILP, CLC, CLCA4, CLDN17, CLDN4, CLDN8, CNFN, COL17A1, COL9A3, COXFA4L2, CP, CPA4, CPLX2, CRCT1, CSMD1, CSPG4, CST6, CSTA, CTSV, CWH43, CXCL10, CXCL11, CXCL13, CXCL14, CXCL17, CXCL5, CXCL9, CYP1B1, CYP2C18, CYP2C19, CYP2S1, CYP39A1, CYP4B1, CYP4F11, CYP4F12, CYP4F22, CYP4X1, DAPL1, DEFB103B, DEFB4A, DEGS2, DHRS9, DLX3, DMKN, DSC2, DSG1, DSG3, DSG4, DTHD1, DUOX2, EDAR, EDN3, EHF, ELF3, EN1, EPGN, EREG, EVPLL, EYA2, FABP4, FABP5, FAM25A, FAM25G, FAM3D, FBXO2, FDCSP, FETUB, FGFBP1, FLG, FLRT2, FLRT3, FOXA1, FOXE1, FOXN1, FRAS1, FUT3, FUT6, FZD10, GAD1, GBP6, GJB2, GJB6, GOLGA7B, GPC3, GPNMB, GPR15, GPR15LG, GPR27, GPX2, GRHL3, GSDMC, GSTA1, GZMK, HAND2, HAS3, HEPHL1, HEY1, HLA-C, HLA-DQB1, HLA-DRB5, HSPA2, HSPE1-MOB4, ID1, IDO1, IFNE, IGFBP2, IGFBP6, IGFL1, IGLL5, IGSF10, IL1A, IL1RN, IL20RB, IL24, IL36A, IL36G, IL36RN, IRX4, IVL, JCHAIN, KCNK10, KLK1, KLK10, KLK11, KLK12, KLK5, KLK6, KLK7, KLK8, KPRP, KRT1, KRT13, KRT14, KRT15, KRT16, KRT19, KRT24, KRT3, KRT31, KRT4, KRT6B, KRT6C, KRT75, KRT78, KRT79, KRT8, KRTDAP, L1CAM, LAMA3, LAMC2, LCE3A, LCE3D, LCE3E, LCN2, LGALS7, LGALS7B, LGALS9B, LGALS9C, LGI3, LGR6, LRATD1, LTF, LY6D, LY6G6C, LYLDT1, LYPD2, LYPD3, MAGEA11, MAGEA4, MAL, MALL, MMP1, MMP13, MMP3, MNX1, MRAP2, MROH2A, MS4A1, MT2A, MUC4, MYH14, MZB1, NDRG1, NELL2, NIPAL4, NKAIN2, NLGN4Y, NPPC, NQO1, NRG1, NTRK2, NTS, ODC1, OR2I1, OTOP2, OTOP3, OTX1, P2RX5, P2RY1, P3H2, PAX9, PCP4, PCP4L1, PEG10, PGBD5, PGLYRP3, PGLYRP4, PI16, PI3, PITX1, PKHD1L1, PKP1, PLA2G2A, PLA2G3, PLA2G4E, PLA2G4F, PLAAT1, PLEKHG4B, PNLIPRP3, PODXL2, POPDC3, POU3F1, POU6F2, PRKAA2, PRSS3, PSCA, PTHLH, RAET1L, RDH12, RHCG, RHOV, RNASE7, S100A12, S100A7, S100A7A, S100A8, S100A9, SAA1, SACK1A, SACK1C, SACK1E, SAMD12, SBSN, SCEL, SCNN1A, SCNN1B, SDK2, SDR16C5, SDR9C7, SERPINB11, SERPINB13, SERPINB7, SERPINE1, SFRP1, SH2D5, SLC10A6, SLC22A3, SLC27A2, SLC27A6, SLC28A3, SLC38A5, SLC39A2, SLC6A11, SLC6A15, SLC7A11, SLC7A8, SLC9A2, SLCO1B3, SLITRK6, SLURP1, SNX31, SOX2, SOX21, SPP1, SPRR1A, SPRR1B, SPRR2A, SPRR2B, SPRR2D, SPRR2E, SPRR2F, SPRR2G, SPRR3, SPRR4, SRPX, ST6GALNAC1, SULT2B1, SUSD4, TENM2, TENT5B, TENT5C, TFAP2B, TGFBI, TGM1, TGM3, TLL1, TM4SF19, TMPRSS11A, TMPRSS11D, TMPRSS11E, TMPRSS11F, TMPRSS2, TMPRSS4, TNC, TNFRSF6B, TNNT1, TNNT3, TNXB, TP53AIP1, TRPV6, TSPAN7, TSPAN8, TTC9, UBD, UGT1A10, UGT1A4, UGT1A6, UGT1A7, UNC93A, UPK1B, VIT, VWA2, WFDC2, WFDC5, WIF1, WNK2, WSCD2, YBX2, ZBED2, ZBTB7C

Column: 41467_2024_53164_MOESM5_ESM.xlsx-Sheet1-Unnamed_7
Genes (401): A2ML1, AADAC, ABCA12, ABCA13, ACKR1, ADAM23, ADAMTS15, ADARB2, ADH1C, ADH7, AIM2, AKR1B10, AKR1C1, AKR1C2, AKR1C3, ALDH1A1, ALDH3A1, ALOX12B, ALOX15, ALOXE3, AMTN, ANKRD35, ANXA1, APOC1, AQP5, AREG, ARSI, ASB5, ATP12A, ATP13A4, AZGP1, B4GALNT3, BMP7, C1orf226, C4A, C4B, C7, CA2, CA9, CACNA1B, CACNA2D3, CALB2, CALML3, CAPN13, CAPN14, CCDC190, CCL18, CCL19, CD79A, CD8B, CDA, CDH13, CDHR1, CDSN, CEACAM5, CEACAM6, CEACAM7, CEL, CES1, CHRM2, CHST9, CIDEA, CILP, CLC, CLCA4, CLDN17, CLDN4, CLDN8, CNFN, COL17A1, COL9A3, COXFA4L2, CP, CPA4, CPLX2, CRCT1, CSAG3, CSMD1, CSPG4, CST6, CSTA, CTSV, CWH43, CXCL10, CXCL11, CXCL13, CXCL14, CXCL17, CXCL5, CXCL9, CYP1B1, CYP2C18, CYP2C19, CYP2S1, CYP39A1, CYP4B1, CYP4F11, CYP4F12, CYP4F22, CYP4X1, DAPL1, DEFB103B, DEFB4A, DEGS2, DHRS9, DLX3, DMKN, DSC2, DSG1, DSG3, DSG4, DTHD1, DUOX2, EDAR, EDN3, EHF, ELF3, EN1, EPGN, EREG, EVPLL, EYA2, FABP4, FABP5, FAM25A, FAM25G, FAM3D, FBXO2, FDCSP, FETUB, FGFBP1, FLG, FLRT2, FLRT3, FOXA1, FOXE1, FOXN1, FRAS1, FUT3, FUT6, FZD10, GAD1, GBP6, GJB2, GJB6, GOLGA7B, GPC3, GPNMB, GPR15, GPR15LG, GPR27, GPX2, GRHL3, GSDMC, GSTA1, GZMK, HAND2, HAS3, HEPHL1, HEY1, HLA-C, HLA-DQB1, HLA-DRB5, HSPA2, HSPE1-MOB4, IDO1, IFNE, IGFBP2, IGFBP6, IGFL1, IGLL5, IGSF10, IL1A, IL1RN, IL20RB, IL24, IL36A, IL36G, IL36RN, IRX4, IVL, JCHAIN, KCNK10, KLK1, KLK10, KLK11, KLK12, KLK5, KLK6, KLK7, KLK8, KLK9, KPRP, KRT1, KRT13, KRT14, KRT15, KRT16, KRT19, KRT24, KRT3, KRT31, KRT4, KRT6B, KRT6C, KRT75, KRT78, KRT79, KRT8, KRTDAP, L1CAM, LAMA3, LAMC2, LCE3A, LCE3D, LCE3E, LCN2, LGALS7, LGALS7B, LGALS9B, LGALS9C, LGI3, LGR6, LOC102723407, LOC102724971, LRATD1, LRP3, LTF, LY6D, LY6G6C, LYLDT1, LYPD2, LYPD3, MAGEA11, MAGEA4, MAL, MALL, MMP1, MMP13, MMP28, MMP3, MNX1, MRAP2, MROH2A, MS4A1, MT2A, MUC4, MYH14, MZB1, NDRG1, NEFL, NELL2, NIPAL4, NKAIN2, NLGN4Y, NPPC, NQO1, NRG1, NTRK2, NTS, ODC1, OR2I1, OTOP2, OTOP3, OTX1, P2RX5, P2RY1, P3H2, PAX9, PCP4, PCP4L1, PEG10, PGBD5, PGLYRP3, PGLYRP4, PI16, PI3, PITX1, PKHD1L1, PKP1, PLA2G2A, PLA2G3, PLA2G4E, PLA2G4F, PLAAT1, PLEKHG4B, PNLIPRP3, PODXL2, POPDC3, POU3F1, POU6F2, PRKAA2, PRSS3, PSCA, PTHLH, RAET1L, RDH12, RHCG, RHOV, RNASE7, S100A12, S100A7, S100A7A, S100A8, S100A9, SAA1, SACK1A, SACK1C, SACK1E, SAMD12, SBSN, SCEL, SCNN1A, SCNN1B, SDK2, SDR16C5, SDR9C7, SEPTIN1, SERPINB11, SERPINB13, SERPINB7, SERPINE1, SFRP1, SH2D5, SLC10A6, SLC22A3, SLC27A2, SLC27A6, SLC28A3, SLC38A5, SLC39A2, SLC6A11, SLC6A15, SLC7A11, SLC7A8, SLC9A2, SLCO1B3, SLITRK6, SLURP1, SNX31, SOX2, SOX21, SPP1, SPRR1A, SPRR1B, SPRR2A, SPRR2B, SPRR2D, SPRR2E, SPRR2F, SPRR2G, SPRR3, SPRR4, SRPX, ST6GALNAC1, SULT2B1, SUSD4, TENM2, TENT5B, TENT5C, TFAP2B, TGFBI, TGM1, TGM3, TLL1, TM4SF19, TMPRSS11A, TMPRSS11D, TMPRSS11E, TMPRSS11F, TMPRSS2, TMPRSS4, TNC, TNFRSF6B, TNNT1, TNNT3, TNXB, TP53AIP1, TRPV6, TSPAN7, TSPAN8, TTC9, UBD, UGT1A10, UGT1A3, UGT1A4, UGT1A5, UGT1A6, UGT1A7, UNC93A, UPK1B, VIT, VWA2, WFDC2, WFDC5, WIF1, WNK2, WSCD2, YBX2, ZBED2, ZBTB7C

Column: 41467_2024_53164_MOESM11_ESM.xlsx-Sheet1-Gene; 41467_2024_53164_MOESM16_ESM.xlsx-fig3b-Cell_line
Genes (243): ABCF2, ABHD12B, ABHD6, ADSS1, ALDH1B1, ANKRD28, APEX2, APOBEC2, ARHGAP17, ARIH2, ARL17B, ARPC4, ARV1, ASB4, ASB6, ASPHD2, BCL6, BRPF1, BTC, C11orf91, C14orf93, C1orf146, C1orf21, C7orf78, CALML4, CAMSAP1, CAPN7, CARD10, CCND3, CCNY, CDCP2, CELA2B, CHCHD3, COMMD9, COPRS, COX6B1, COX8C, COXFA4L3, CTPS1, CTSK, CTSS, CYB561D2, CYP2A6, DBP, DDX21, DDX31, DDX56, DDX59, DEGS2, DHRS4, DPH3, DYNC1LI1, E2F3, EFCAB11, ELK1, ELMO3, ENTR1, ERMARD, ERVK3-1, ESYT1, FBXO24, FCRL6, FGFRL1, FJX1, FNTB, FOXP4, FSTL5, FXYD3, GALNT14, GART, GCA, GCNT2, GDF11, GLYCTK, GNA12, GORAB, GP1BA, GPR37L1, GSAP, GTF2A1L, GTF2H1, GTF3C4, HIP1, HMGN3, HOXC11, HSF2BP, HYAL2, ID1, IFRD2, IGIP, IMPDH1, IMPG1, IPO11, IPO8, IRF2BPL, JADE2, JADE3, KCNK7, KLHL18, KRT10, KRT33A, LDLRAD3, LGR6, LNP1, LPAR5, LPAR6, LRRC59, LRRC69, LRRFIP2, LY6G6C, MAGEB2, MAP4K4, MAPKAPK3, MED22, MFSD12, MGAT5, MICAL2, MMP17, MON1A, MPIG6B, MRPL55, MRPS2, MRPS35, MSANTD1, MTREX, MYO10, MYO5A, NAB1, NACC1, NADSYN1, NAPSA, NCLN, NOC2L, NOLC1, NOXRED1, NPIPB13, NPIPB15, NTMT1, NUP188, NXPH2, OMA1, OSBPL3, OXNAD1, OXSR1, PCDH12, PCGF6, PDCD11, PEG10, PELO, PHACTR1, PILRA, PLAG1, PLIN1, PMPCA, PPP1R27, PRKAR2A, PRMT3, PROX2, PRSS36, PTPRG, PUM3, PWP2, PYROXD2, QSER1, QSOX2, RBM19, RBM28, RCCD1, RCL1, RFK, RGS14, RNF112, RNF39, RNPC3, RRP1, RRP12, RRP1B, SAAL1, SAP25, SGCE, SHQ1, SIRT5, SLC19A1, SLC20A1, SLC25A22, SLC25A46, SLC27A4, SLC35B2, SLC35B4, SLC39A14, SLC7A9, SLC9A7, SLMAP, SLX1A, SLX1B, SLX9, SNAPC4, SNORC, SNX12, SPTA1, SRRM5, STRIT1, STX8, SULT1A4, SYT4, TADA3, TAS2R4, TAS2R5, TATDN2, TBC1D26, TBX19, TFG, TLCD3A, TMEM131, TMEM201, TMEM225B, TMEM43, TNNT2, TOE1, TOMM70, TOR1A, TRAPPC10, TRIM44, TRPM4, TRPV1, TTC23, TTC8, UBAP1L, UBE2G2, UBIAD1, UGT1A7, UNC5CL, URB1, USPL1, UTP14A, WDR4, WDR43, XCL1, YKT6, ZBED8, ZBTB25, ZNF584, ZNF692

Column: 41467_2024_53164_MOESM11_ESM.xlsx-Sheet1-Associated_Gene_Name
Genes (243): ABCF2, ABHD12B, ABHD6, ADSS1, ALDH1B1, ANKRD28, APEX2, APOBEC2, ARHGAP17, ARIH2, ARL17B, ARPC4, ARV1, ASB4, ASB6, ASPHD2, BCL6, BRPF1, BTC, C11orf91, C14orf93, C1orf146, C1orf21, CALML4, CAMSAP1, CAPN7, CARD10, CCND3, CCNY, CDCP2, CELA2B, CHCHD3, COMMD9, COPRS, COX6B1, COX8C, COXFA4L3, CTPS1, CTSK, CTSS, CYB561D2, CYP2A6, DBP, DDX21, DDX31, DDX56, DDX59, DEGS2, DHRS4, DPH3, DYNC1LI1, E2F3, EFCAB11, ELK1, ELMO3, ENTR1, ERMARD, ERVK3-1, ESYT1, FBXO24, FCRL6, FGFRL1, FJX1, FNTB, FOXP4, FSTL5, FXYD3, GALNT14, GART, GCA, GCNT2, GDF11, GLYCTK, GNA12, GORAB, GP1BA, GPR37L1, GSAP, GTF2A1L, GTF2H1, GTF3C4, HIP1, HMGN3, HNRNPU, HOXC11, HSF2BP, HSPB9, HYAL2, ID1, IFRD2, IGIP, IMPDH1, IMPG1, IPO11, IPO8, IRF2BPL, JADE2, JADE3, KCNK7, KLHL18, KRT10, KRT33A, LDLRAD3, LGR6, LNP1, LPAR5, LPAR6, LRRC59, LRRC69, LRRFIP2, LY6G6C, MAGEB2, MAP4K4, MAPKAPK3, MED22, MFSD12, MGAT5, MICAL2, MMP17, MON1A, MPIG6B, MRPL55, MRPS2, MRPS35, MSANTD1, MTREX, MYO10, MYO5A, NAB1, NACC1, NADSYN1, NAPSA, NCLN, NOC2L, NOLC1, NOXRED1, NPIPB15, NTMT1, NUP188, NXPH2, OMA1, OSBPL3, OXNAD1, OXSR1, PCDH12, PCGF6, PDCD11, PEG10, PELO, PHACTR1, PILRA, PLAG1, PLIN1, PMPCA, PPP1R27, PRKAR2A, PRMT3, PROX2, PRSS36, PTPRG, PUM3, PWP2, PYROXD2, QSER1, QSOX2, RBM15B, RBM19, RBM28, RCCD1, RCL1, RFK, RGS14, RNF112, RNF39, RNPC3, RRP1, RRP12, RRP1B, SAAL1, SAP25, SGCE, SHQ1, SIRT5, SLC19A1, SLC20A1, SLC25A22, SLC25A46, SLC27A4, SLC35B2, SLC35B4, SLC39A14, SLC7A9, SLC9A7, SLMAP, SLX1A, SLX1B, SLX9, SNAPC4, SNORC, SNX12, SPTA1, SRRM5, STX8, SULT1A4, SYT4, TADA3, TAS2R4, TAS2R5, TATDN2, TBC1D26, TBX19, TFG, TLCD3A, TMEM131, TMEM201, TMEM225B, TMEM43, TNNT2, TOE1, TOMM70, TOR1A, TRAPPC10, TRIM44, TRPM4, TRPV1, TTC23, TTC8, UBAP1L, UBE2G2, UBIAD1, UGT1A7, UNC5CL, URB1, USPL1, UTP14A, WDR4, WDR43, XCL1, YKT6, ZBED8, ZBTB25, ZNF584, ZNF692

Column: 41467_2024_53164_MOESM16_ESM.xlsx-Fig1a-ESC00000000398T
Genes (109): ADARB2, ADH1C, ADH7, AKR1B10, AKR1C1, AKR1C2, AKR1C3, ALDH3A1, AREG, ATP12A, ATP13A4, ATRNL1, CAPN13, CCDC190, CDSN, CEACAM5, CES1, CHST9, CLDN8, COL17A1, COL9A2, COL9A3, CRCT1, CWH43, CYP2C18, CYP2C19, CYP4F11, DEFB103B, DEFB4A, DNAH14, DSG1, DSG4, EDN3, EMID1, EPGN, FAM25A, FETUB, GAD1, GJB2, GJB6, GSTA1, HAND2, HEY1, IFNE, IGLL5, IL36A, IVL, KLK5, KPRP, KRT1, KRT13, KRT14, KRT16, KRT19, KRT4, KRT6B, KRT6C, KRT75, KRTDAP, LCE3D, LCE3E, LGALS7, LGALS7B, LGI3, LGR6, LRRN1, MAGEA4, MEX3A, MUC4, MYB, NPPC, NTRK2, NTS, OTOP3, PCP4, PEG10, PI3, PLEKHG4B, PNLIPRP3, PPP1R1B, PROM1, PTHLH, RPS6KA6, S100A7, S100A7A, SBSN, SDR9C7, SERPINB11, SFRP1, SLC38A3, SLC9A2, SP5, SPRR1A, SPRR2B, SPRR2G, SPRR3, SPRR4, TENM2, TMPRSS11A, TMPRSS11E, UGT1A10, UGT1A4, UGT1A6, UGT1A7, UNC93A, VIT, VWA2, WFDC2, ZNF704

Column: 41467_2024_53164_MOESM16_ESM.xlsx-fig4a-Unnamed_1
Genes (26): AJUBA, ATG7, CDKN2A, CREBBP, CUL3, EP300, FAT1, FAT2, FBXW7, KDM6A, KEAP1, KMT2C, KMT2D, NFE2L2, NOTCH1, PIK3CA, PIK3R1, PTEN, RB1, SMARCA4, SOX2, TGFBR2, TP53, TP63, YAP1, ZNF750

Column: 41467_2024_53164_MOESM16_ESM.xlsx-fig4b-Unnamed_0
Genes (33): AJUBA, ATG7, CASP8, CDH10, CDKN2A, CREBBP, CUL3, EP300, FAT1, FAT2, FBXW7, KDM6A, KEAP1, KMT2C, KMT2D, KRT5, LILRB3, NOTCH1, NOTCH3, PIK3CA, PIK3R1, PTCH1, PTEN, RB1, RBPJ, SMARCA4, SOX2, TGFBR2, TP53, TP63, YAP1, YEATS2, ZNF750

Column: 41467_2024_53164_MOESM16_ESM.xlsx-supplementary_fig1b-Unnamed_1
Genes (82): ABCA13, ADARB2, ADH1C, ADH7, AKR1B10, AKR1C1, AKR1C2, AKR1C3, ALDH1A1, ALDH3A1, AMTN, CAPN13, CCDC190, CD79A, CEACAM5, CES1, CLDN8, COL9A3, CRCT1, CWH43, CXCL10, CXCL13, CXCL9, CYP4F11, DEFB103B, DSG1, DSG4, FABP4, FETUB, FOXA1, GAD1, GSTA1, HAND2, HEY1, IDO1, IFNE, IGLL5, IVL, JCHAIN, KLK5, KRT1, KRT13, KRT4, KRTDAP, LCE3D, LCE3E, LGALS7, LGALS7B, LGR6, MAGEA4, MS4A1, MUC4, MZB1, NEFL, NPPC, NTRK2, NTS, PCP4, PEG10, PI3, PLEKHG4B, PNLIPRP3, PRKAA2, S100A7, S100A7A, SEPTIN1, SFRP1, SPRR1A, SPRR2B, SPRR2E, SPRR2G, SPRR3, SPRR4, TENT5C, TGM3, TMPRSS11A, TMPRSS11E, TSPAN8, UBD, UGT1A6, WFDC2, WNK2

Column: 41467_2024_53164_MOESM16_ESM.xlsx-supplementary_fig2-Unnamed_0
Genes (46): ARNT2, BATF, BATF2, BHLHA15, BNC1, DLX3, EHF, ELF3, EN1, FOSL1, FOXA1, FOXE1, FOXN1, GLI2, GRHL3, HAND2, HEY1, HLF, IKZF1, IKZF3, IRF4, IRF8, IRX4, KLF5, LTF, MNX1, MYB, MYCL, NFE2L2, OTX1, PAX9, PITX1, POU2AF1, POU3F1, SCML4, SOX10, SOX2, SOX21, SP140, SP5, TFEC, XBP1, ZBED2, ZBTB7C, ZNF704, ZNF750

Column: 41467_2024_53164_MOESM16_ESM.xlsx-supplementary_fig7d-Unnamed_1
Genes (528): ABCB4, ABCB9, ACAP1, ACHE, ACP5, ACVRL1, ADAM28, ADAMDEC1, ADAP2, ADGRE1, ADGRE2, ADGRG3, ADGRL4, ADRB2, AHR, AIF1, AIM2, ALOX15, ALOX5, AMIGO2, ANPEP, APLN, APOBEC3A, APOBEC3G, APOL3, APOL6, AQP9, ARHGAP22, ARRB1, ASGR1, ATP8B4, B2M, BACH2, BANK1, BARX2, BCL11B, BCL2A1, BCL6B, BCL7A, BHLHE41, BIRC3, BLK, BMP2K, BMP6, BPI, BRAF, BRSK2, BST1, BTLA, C1QA, C1QB, C1QC, C1orf54, C3AR1, C5AR1, C5AR2, CAVIN2, CCDC102B, CCL13, CCL17, CCL19, CCL20, CCL22, CCND2, CCR2, CCR5, CCR7, CD160, CD180, CD19, CD1A, CD1C, CD1E, CD2, CD209, CD22, CD226, CD247, CD27, CD274, CD28, CD300A, CD33, CD37, CD38, CD3D, CD3E, CD3G, CD4, CD40, CD5, CD55, CD58, CD6, CD68, CD69, CD7, CD70, CD72, CD79A, CD79B, CD80, CD86, CD8A, CD8B, CD96, CDA, CDC25A, CDH5, CDHR1, CDK6, CEACAM3, CEMP1, CFP, CHI3L1, CHI3L2, CHST15, CHST7, CHSY1, CISH, CLC, CLEC10A, CLEC14A, CLEC2D, CLEC4A, CLEC5A, CLEC7A, CLIC2, CMA1, CMKLR2, COL1A1, COL3A1, COL6A1, COL6A2, COL8A2, COLQ, CPA3, CR2, CREB5, CRISP3, CSF1, CSF1R, CSF3R, CST7, CTLA4, CTSG, CTSW, CXCL10, CXCL11, CXCL13, CXCL16, CXCL3, CXCL5, CXCL9, CXCR2, CXCR3, CXCR5, CXCR6, CYBB, CYP27A1, CYP27B1, CYP4F3, DAPK2, DCN, DENND5B, DEPDC5, DGKA, DHX58, DIPK2B, DNASE1L3, DPEP2, DPP4, DUSP2, EAF2, EBI3, EDN1, EFNA5, EGR2, EMCN, EPB41, EPHA1, EPN2, ESAM, ESM1, ETS1, ETV3, EVI2B, FAM124B, FAM174B, FBXL8, FCER1A, FCGR2B, FCGR3A, FCGR3B, FCMR, FCN1, FCRL1, FCRL2, FCRL3, FES, FFAR2, FLT3LG, FLVCR2, FOSB, FOXP3, FPR1, FPR2, FPR3, FRK, FRMD4A, FRMD8, FUCA1, FZD2, FZD3, GAL3ST4, GASK1B, GDPD3, GFI1, GGT5, GIPR, GNG7, GNLY, GPC4, GPNMB, GPR146, GPR15, GPR171, GPR18, GPR183, GPR19, GPR65, GRAP2, GREM1, GZMA, GZMB, GZMH, GZMK, HAL, HAVCR2, HCK, HDC, HECW2, HHEX, HIC1, HK3, HLA-A, HLA-DOB, HLA-DQA1, HNMT, HOXA1, HPGDS, HPSE, HRH1, HSD17B11, HSPA6, HTR2B, HVCN1, ICA1, ICOS, ICOSLG, IDO1, IFI44L, IFIT1, IFIT2, IFIT3, IGFBP4, IGSF6, IL12RB2, IL18R1, IL18RAP, IL1A, IL1B, IL2RA, IL2RB, IL32, IL33R, IL3RA, IL4R, IL5, IL7, IL7R, INKA2, IRAG2, IRF7, IRF8, ISG20, ITGB5, ITK, ITM2A, KCNA3, KCNJ15, KDM6B, KDR, KIRREL1, KLRB1, KLRC1, KLRD1, KLRG1, KLRK1, KMO, KYNU, LAG3, LAIR1, LAMP3, LAT, LCK, LEF1, LGALS9, LGMN, LHCGR, LILRA2, LILRB2, LIME1, LST1, LTB, LTC4S, LY86, LY9, MAGEA11, MAK, MAL, MAN1A1, MANEA, MAP3K13, MAP4K1, MAP4K2, MAP9, MARCHF3, MARCO, MAST1, MEFV, MEGF9, MERTK, MICAL3, MMP25, MMP9, MMRN1, MMRN2, MNDA, MROH7, MS4A1, MS4A2, MS4A6A, MSC, MX1, MX2, MXD1, MYB, MYCT1, MZB1, NAALADL1, NCF2, NECTIN3, NIPSNAP3B, NKG7, NLRP3, NOD2, NPIPB15, NPL, NR4A3, ORC1, OSM, P2RX1, P2RX5, P2RY10, P2RY13, P2RY14, P2RY2, PADI4, PALMD, PAMR1, PAQR5, PASK, PAX5, PBX4, PBXIP1, PDCD1, PDCD1LG2, PDK1, PEAR1, PGF, PGGHG, PIK3IP1, PILRA, PKD2L2, PLA1A, PLA2G7, PLCG2, PLCH2, PLD4, PLEKHF1, PLEKHG3, PLXNA2, PPFIBP1, PRF1, PRR5L, PSG2, PTGER2, PTGIR, PTPRB, PTPRCAP, PTPRG, PVRIG, QPCT, RAB27B, RADX, RALGPS2, RASA3, RASGRP2, RASGRP3, RASSF4, RCAN3, RENBP, REPS2, RGS1, RGS13, RIPOR2, RNASE6, ROBO4, RRP12, RRP9, RSAD2, RUBCNL, RYR1, S100A12, S1PR5, SAMD3, SAMSN1, SEC31B, SELL, SELP, SEPTIN5, SEPTIN8, SERGEF, SERPINB9, SH2D1A, SHANK3, SHE, SIGLEC1, SIK1, SIRPG, SIT1, SKA1, SKAP1, SLAMF1, SLAMF8, SLC12A8, SLC15A3, SLC25A37, SLC2A6, SLC35D1, SMPD3, SMPDL3B, SOCS1, SP140, SPAG4, SPIB, SPOCK2, ST3GAL6, ST6GALNAC4, ST8SIA1, STEAP4, STXBP6, STYK1, TAGLN, TAP1, TCF7, TCL1A, TEC, TECPR2, TEK, TEP1, TFEC, TGM5, THEMIS, TIE1, TIGIT, TLE3, TLR2, TLR7, TM4SF19, TMEM156, TNFAIP6, TNFRSF10C, TNFRSF11A, TNFRSF17, TNFRSF18, TNFRSF25, TNFRSF4, TNFRSF9, TNFSF10, TNFSF14, TNFSF15, TNFSF4, TNFSF8, TNFSF9, TNIP3, TOP6BL, TPSAB1, TRAF4, TRANK1, TRAT1, TREM1, TREM2, TRIB2, TRPM4, TSHR, TTC38, TXK, UBASH3A, UGT1A1, VILL, VNN1, VNN2, VPREB3, VSIR, VWF, WNT5B, ZAP70, ZBP1, ZBTB10, ZBTB32, ZFP36L2, ZNF135, ZNF165, ZNF222, ZNF286A, ZNF324
